Paper: PMC4073502
Source: Rummagene, which extracts columns of genes from supplementary tables. Genes are given as human symbols even where the study used another organism, and not in the table's order.

Column: 12864_2013_6160_MOESM3_ESM.xlsx-Activator_GM12878-Transcription_factor
Caption: Activators and repressors positively and negatively regulate transcription, respectively. Both activators, such as Abf1 [2**3**]  Additional file 3: Coordinates of the distal activator and repressor binding sites in GM12878 and K562 cells. The four sheets contained the coordinates of 24,133 distal activator sites and 3,422 distal repressor sites in the GM12878 cell line, and 13,840 distal activator sites and 2,489 distal repressor sites in the K562 cell line. (XLSX 2 MB)
Genes (19): ARNT, ATF2, ATF4, CREB1, EGR1, ELK1, FLI1, MTF1, MYC, NFE2, NFYA, NRF1, REL, RELA, RFX1, RFX4, SRF, ZIC1, ZNF143

Column: 12864_2013_6160_MOESM3_ESM.xlsx-Activator_K562-Transcription_factor
Genes (23): ARNT, ATF2, ATF4, CREB1, E2F1, EGR1, ELK1, FLI1, GATA2, GATA3, MTF1, MYC, NFE2, NFYA, NRF1, PLAGL1, PPARA, RFX1, RFX4, SP4, SRF, ZIC1, ZNF143
